Gene lists read by software from the paper's tables and supplementary files (Rummagene). Names were converted to human gene symbols, whatever the organism studied; row order is not kept.

Genes (19): ACSL1 ADH1A ADH5 ENO1 ENO2 ESRRB FBP1 FBXO43 HK1 HK2 MDH2 PCK1 PFKFB3 PFKM PGK1 PTK2B PYDC1 SLC5A5 TPI1
Column: pnas.1918216117.sd06.xlsx-Glycolysis-GeneName

Genes (10): ACP1 GLRX5 HSCB IBA57 ISCA1 ISCA2 ISCU LYRM4 NFS1 NFU1
Column: pnas.1918216117.sd07.xlsx-FeS-clusters-GeneName

Genes (42): ABCC4 EFHD1 MRPL1 MRPL10 MRPL11 MRPL12 MRPL13 MRPL15 MRPL16 MRPL17 MRPL19 MRPL20 MRPL22 MRPL23 MRPL24 MRPL27 MRPL28 MRPL3 MRPL32 MRPL33 MRPL35 MRPL36 MRPL37 MRPL38 MRPL39 MRPL4 MRPL40 MRPL42 MRPL44 MRPL49 MRPL50 MRPL51 MRPL9 MRPS12 MRPS16 MRPS17 MRPS28 MRPS35 MRPS5 MRPS9 MTG2 UTP23
Column: pnas.1918216117.sd07.xlsx-Mitochondrial_Ribosome-GeneName

Genes (27): BTAF1 COX11 DIS3 EHD3 FTSJ1 GUF1 HCFC1 HEATR1 IL1RAPL1 IQSEC2 MPST MRM1 MRM2 MSRB2 MST1 MTFMT MTO1 OXA1L REXO2 RPUSD2 SDHD SEM1 SUPT5H THOC2 TRNT1 TSEN34 UQCC1
Column: pnas.1918216117.sd07.xlsx-Mitochondrial_Translation-GeneName

Genes (20): AVPR2 CBR1 COX5A COX5B COX8A CYC1 MT-CO1 MT-CO2 MT-CO3 NDE1 NDEL1 SDHC SDHD SYCP3 UQCR10 UQCR11 UQCRB UQCRC2 UQCRH UQCRQ
Column: pnas.1918216117.sd07.xlsx-Oxidative_Phosphorylation-GeneName

Genes (15): ACP1 CDIPT CDS1 CLDN1 DPM1 FDFT1 GPT2 KIF23 NAPEPLD PGS1 PPARGC1A PSD SACM1L TAMM41 TRIAP1
Column: pnas.1918216117.sd07.xlsx-Phospholipids-GeneName

Genes (21): AQP9 CHCHD4 DNAJC19 OXA1L PAM16 SAMM50 SDHC TIMM10 TIMM13 TIMM17A TIMM21 TIMM22 TIMM23 TIMM44 TIMM50 TIMM8A TIMM9 TOMM20 TOMM22 TOMM40 TOMM7
Column: pnas.1918216117.sd07.xlsx-Protein_Import-GeneName

Paper: PMC7132131
